Source: Rummagene, which extracts columns of genes from supplementary tables. Genes are given as human symbols even where the study used another organism, and not in the table's order.

Genes (15): EFCAB6, RPS20, RP1L1, OR4B1, MUC4, MUC17, MUC6, SLC45A1, OR51I2, TSHR, SLC1A4, MUC21, MSH3, HSPA1L, NCAPD3
Column: 13073_2016_394_MOESM6_ESM.docx-0-Gene

Paper: PMC5270254
